Paper: PMC9166419
Gene lists read by software from the paper's tables and supplementary files (Rummagene). Names were converted to human gene symbols, whatever the organism studied; row order is not kept.

Column: 13287_2022_2907_MOESM1_ESM.docx-0-Target_cDNA
Caption: Premix to determine the expression levels of related genes, including DSPP, OCN, COL-I, ALP, TGF-β**1**  Additional file 1: Table S1. The RT-qPCR primer sequences adopted in the current study
Genes (13): COMP, RUNX2, BGLAP, VEGFA, VEGFB, DMP1, KDR, GAPDH, FGF18, MMP8, POSTN, DSPP, COL16A1
